Gene lists read by software from the paper's tables and supplementary files (Rummagene). Names were converted to human gene symbols, whatever the organism studied; row order is not kept.

Genes (9): ATM MDM2 USP7 UBE4B CHEK2 STUB1 CHEK1 ATR PPM1D
Column: 12276_2022_Article_863.nxml--Protein
Caption: posttranslational modification (PTM) mechanisms, including phosphorylation, acetylation, neddylation, SUMOylation, and ubiquitination58. In this regard, ~**1**  Selection of frequently reported molecules that mediate the PTMs of the p53 protein under homeostatic and stress conditionsMDM2Pirh2Cop1UBE4BCHIPTrim24USP7ATMATRCHK1CHK2DNA-PKWIP1

Paper: PMC9636249
